Paper: PMC6328607 (part 10 of 15)
Gene lists read by software from the paper's tables and supplementary files (Rummagene). Names were converted to human gene symbols, whatever the organism studied; row order is not kept.

Column: 41467_2018_7987_MOESM5_ESM.xlsx-Gene-Sets-Unnamed_519
Caption: (Weighted), and Metric for ranking genes (t Test). Values represent the False Discovery Rate (-log**2**)  Supplementary Data 2
Genes (14): SMG7, MARCKSL1, PTN, STARD5, LRRFIP1, TXNRD1, H4C16, SLC27A1, FANCC, STIM1, TUBB6, PLEKHG1, HMMR, KLK3

Column: 41467_2018_7987_MOESM5_ESM.xlsx-Gene-Sets-Unnamed_520
Caption: (Weighted), and Metric for ranking genes (t Test). Values represent the False Discovery Rate (-log**2**)  Supplementary Data 2
Genes (16): CASP12, FANCD2, GPC6, LRRK2, IKZF4, WDFY1, KLRC4, SLC2A10, STARD5, PLEKHG4B, USP2, TMEM238, RANBP1, TYRO3, HNMT, DDR2

Column: 41467_2018_7987_MOESM5_ESM.xlsx-Gene-Sets-Unnamed_521
Caption: (Weighted), and Metric for ranking genes (t Test). Values represent the False Discovery Rate (-log**2**)  Supplementary Data 2
Genes (17): PLK2, SNRPB, FANCG, EMC3, UBA2, XBP1, DIS3, THBD, KNG1, ERO1B, SLC2A6, SEPTIN4, LTBP1, IL6ST, DGKB, HNRNPA1, STARD6

Column: 41467_2018_7987_MOESM5_ESM.xlsx-Gene-Sets-Unnamed_522
Caption: (Weighted), and Metric for ranking genes (t Test). Values represent the False Discovery Rate (-log**2**)  Supplementary Data 2
Genes (17): XBP1, CNNM2, SNX24, SNTB1, CCNG2, PLSCR1, SLC37A2, STARD6, KPNA2, ALG12, FANCL, LTBP3, ILK, HNRNPA1, UBE2T, C6orf141, AAAS

Column: 41467_2018_7987_MOESM5_ESM.xlsx-Gene-Sets-Unnamed_523
Caption: (Weighted), and Metric for ranking genes (t Test). Values represent the False Discovery Rate (-log**2**)  Supplementary Data 2
Genes (17): PAPPA, LY6E, XCL1, SLC41A2, UCHL5, PCDH19, NUDT12, ADAM33, HNRNPDL, STARD7, SNX5, HACL2, ABCB9, KRT18, FARSB, UBE3D, PLXND1

Column: 41467_2018_7987_MOESM5_ESM.xlsx-Gene-Sets-Unnamed_524
Caption: (Weighted), and Metric for ranking genes (t Test). Values represent the False Discovery Rate (-log**2**)  Supplementary Data 2
Genes (17): LY6K, CYP1B1, HNRNPH1, CASP6, GOLIM4, ING3, FBN1, STXBP3, UCK2, KRT34, YARS1, SPAG1, MYBL1, LIMCH1, PMP22, SLC4A8, HDAC5

Column: 41467_2018_7987_MOESM5_ESM.xlsx-Gene-Sets-Unnamed_525
Caption: (Weighted), and Metric for ranking genes (t Test). Values represent the False Discovery Rate (-log**2**)  Supplementary Data 2
Genes (17): SPAG5, INHA, HOOK2, UHRF1, LARP7, TIAM2, WDR77, IL11, GARNL3, STXBP4, YES1, SLC5A3, UBA7, FBN2, LYRM7, KRT4, PNLIP

Column: 41467_2018_7987_MOESM5_ESM.xlsx-Gene-Sets-Unnamed_526
Caption: (Weighted), and Metric for ranking genes (t Test). Values represent the False Discovery Rate (-log**2**)  Supplementary Data 2
Genes (16): TPPP3, USP1, INHBA, ADAMTS5, SPARC, AGFG2, FBXL5, PNRC1, MCM7, NEB, KRT7, SLCO3A1, STXBP4, CCDC152, SIX4, YES1

Column: 41467_2018_7987_MOESM5_ESM.xlsx-Gene-Sets-Unnamed_527
Caption: (Weighted), and Metric for ranking genes (t Test). Values represent the False Discovery Rate (-log**2**)  Supplementary Data 2
Genes (17): STXBP5, INSIG1, SLIT2, YPEL1, CUTC, PRMT2, STARD4, USP10, FBXO11, SRR, MAML3, PODXL, FKBP7, KRT8, SPCS3, CABCOCO1, ERLIN1

Column: 41467_2018_7987_MOESM5_ESM.xlsx-Gene-Sets-Unnamed_528
Caption: (Weighted), and Metric for ranking genes (t Test). Values represent the False Discovery Rate (-log**2**)  Supplementary Data 2
Genes (17): GALE, YTHDC2, SPRED1, KRT80, POMP, FBXO45, IQCF1, SLPI, BOC, ADAM23, USP14, YBX3, MANEA, STXBP5, PRXL2A, PRMT1, WDR76

Column: 41467_2018_7987_MOESM5_ESM.xlsx-Gene-Sets-Unnamed_529
Caption: (Weighted), and Metric for ranking genes (t Test). Values represent the False Discovery Rate (-log**2**)  Supplementary Data 2
Genes (17): MAPK12, MAOA, SPTLC2, CAP1, IQGAP3, HSD17B13, DSTN, SMOX, PON2, FBXO5, ZBED2, UTP18, SHROOM2, MYOM1, GABRB1, KRTAP4-8, STXBP6

Column: 41467_2018_7987_MOESM5_ESM.xlsx-Gene-Sets-Unnamed_530
Caption: (Weighted), and Metric for ranking genes (t Test). Values represent the False Discovery Rate (-log**2**)  Supplementary Data 2
Genes (17): HSPA2, ZBTB11, SNRPN, VARS1, MAP2K1, AIF1L, FECH, MGME1, AGRN, HOMER1, IRAK3, SSR3, L1CAM, POSTN, ENPEP, MED18, SUCO

Column: 41467_2018_7987_MOESM5_ESM.xlsx-Gene-Sets-Unnamed_531
Caption: (Weighted), and Metric for ranking genes (t Test). Values represent the False Discovery Rate (-log**2**)  Supplementary Data 2
Genes (16): TMEM39B, LONRF2, A4GALT, PAWR, TAB3, SUCO, LAMA4, VEGFA, CXCL12, FEN1, ID1, ZBTB16, ITGB2, SSX2IP, SOCS1, POU2AF1

Column: 41467_2018_7987_MOESM5_ESM.xlsx-Gene-Sets-Unnamed_532
Caption: (Weighted), and Metric for ranking genes (t Test). Values represent the False Discovery Rate (-log**2**)  Supplementary Data 2
Genes (17): PPARG, VRK1, STAMBPL1, DIP2C, ITGB5, KCTD9, SP8, FEZ2, ID4, LARP7, ZEB2, RFC1, NXPE3, MTMR10, SUCO, MEX3B, MAP7D2

Column: 41467_2018_7987_MOESM5_ESM.xlsx-Gene-Sets-Unnamed_533
Caption: (Weighted), and Metric for ranking genes (t Test). Values represent the False Discovery Rate (-log**2**)  Supplementary Data 2
Genes (17): WDHD1, IDH2, ITPR1, BCAR3, ZNF12, SYNPO2, STIL, SUCO, FGD6, LAT2, PPEF1, CHCHD4, OGDHL, NCAPD3, PRICKLE2, MAPK13, SPECC1

Column: 41467_2018_7987_MOESM5_ESM.xlsx-Gene-Sets-Unnamed_534
Caption: (Weighted), and Metric for ranking genes (t Test). Values represent the False Discovery Rate (-log**2**)  Supplementary Data 2
Genes (16): IVD, PPM1L, FGF13, SUCO, LDLRAP1, FAM13C, MAPK8, PLSCR4, DST, IDS, WDR43, SPON2, SAE1, IKZF4, STMN1, ZNF267

Column: 41467_2018_7987_MOESM5_ESM.xlsx-Gene-Sets-Unnamed_535
Caption: (Weighted), and Metric for ranking genes (t Test). Values represent the False Discovery Rate (-log**2**)  Supplementary Data 2
Genes (17): IVNS1ABP, MCAM, NSD2, SPON2, LETM2, SUCO, FGF2, ZMYND19, CHORDC1, MARK1, PDP1, IER3, STRA6, SCG2, PTGER3, ZNF394, XPO1

Column: 41467_2018_7987_MOESM5_ESM.xlsx-Gene-Sets-Unnamed_536
Caption: (Weighted), and Metric for ranking genes (t Test). Values represent the False Discovery Rate (-log**2**)  Supplementary Data 2
Genes (16): CDCA4, SPP1, ZNF614, STXBP6, LHFPL6, DGKA, TWIST2, SLC8A1, MLF1, ZFAND2A, MSRB3, MARVELD1, JAK2, FGFR1, TMEM106B, PPP1R3B

Column: 41467_2018_7987_MOESM5_ESM.xlsx-Gene-Sets-Unnamed_537
Caption: (Weighted), and Metric for ranking genes (t Test). Values represent the False Discovery Rate (-log**2**)  Supplementary Data 2
Genes (17): ZSWIM6, ZFPM2, OLFM2, CEP43, SUV39H1, IGFBP3, JPH1, C1QTNF1, ACOX3, CFAP20DC, EIF3D, LIFR, IFIT1, TMEM106B, PRICKLE2, SRGAP1, MARVELD2

Column: 41467_2018_7987_MOESM5_ESM.xlsx-Gene-Sets-Unnamed_538
Caption: (Weighted), and Metric for ranking genes (t Test). Values represent the False Discovery Rate (-log**2**)  Supplementary Data 2
Genes (14): MAST2, PRKACB, FH, LIG1, IFIT2, AOC3, TMEM106B, KLHL41, NRM, PER3, G2E3, SRGAP3, KCNJ9, SVEP1

Column: 41467_2018_7987_MOESM5_ESM.xlsx-Gene-Sets-Unnamed_539
Caption: (Weighted), and Metric for ranking genes (t Test). Values represent the False Discovery Rate (-log**2**)  Supplementary Data 2
Genes (15): TMEM106B, FHL2, TUBB6, PRODH, LIMA1, MAST4, MPZL2, SSPN, ENPP3, IFNAR2, NECTIN2, LRRC17, KCNK1, WFDC1, SYDE1

Column: 41467_2018_7987_MOESM5_ESM.xlsx-Gene-Sets-Unnamed_540
Caption: (Weighted), and Metric for ranking genes (t Test). Values represent the False Discovery Rate (-log**2**)  Supplementary Data 2
Genes (15): IFNGR1, PROM2, KCNT2, MATR3, GPX7, LIMCH1, CDH23, TMEM106B, IQCH, PRKAB2, EMP1, FHOD1, TMEM238, STAT5B, SYDE2

Column: 41467_2018_7987_MOESM5_ESM.xlsx-Gene-Sets-Unnamed_541
Caption: (Weighted), and Metric for ranking genes (t Test). Values represent the False Discovery Rate (-log**2**)  Supplementary Data 2
Genes (15): MBNL2, GRINA, STS, KCTD14, TMEM106B, NEMP1, FIGNL1, CA12, LMNA, IFRD1, SYNJ2, PRR16, THBD, PTPRQ, FBLN5

Column: 41467_2018_7987_MOESM5_ESM.xlsx-Gene-Sets-Unnamed_542
Caption: (Weighted), and Metric for ranking genes (t Test). Values represent the False Discovery Rate (-log**2**)  Supplementary Data 2
Genes (13): SYTL4, SAMD9L, FMNL2, TBX3, IGF2BP3, TRIM47, MBNL3, FJX1, TOP1, C6orf141, ENPP5, KCTD15, LMNB1

Column: 41467_2018_7987_MOESM5_ESM.xlsx-Gene-Sets-Unnamed_543
Caption: (Weighted), and Metric for ranking genes (t Test). Values represent the False Discovery Rate (-log**2**)  Supplementary Data 2
Genes (13): LMNB2, IGFBP1, TBX5, NFATC4, PSMB9, TOP2A, TACC3, FKBP14, UBE3D, HMGA2, KDELR1, MCC, KRT19

Column: 41467_2018_7987_MOESM5_ESM.xlsx-Gene-Sets-Unnamed_544
Caption: (Weighted), and Metric for ranking genes (t Test). Values represent the False Discovery Rate (-log**2**)  Supplementary Data 2
Genes (14): EPCAM, C2CD2, MCF2, GPR156, TOP2A, LIMCH1, CSGALNACT1, TEDC1, IGFBP7, FKRP, TCEA3, LONRF3, PTGFRN, KDELR2

Column: 41467_2018_7987_MOESM5_ESM.xlsx-Gene-Sets-Unnamed_545
Caption: (Weighted), and Metric for ranking genes (t Test). Values represent the False Discovery Rate (-log**2**)  Supplementary Data 2
Genes (13): PDXP, TAGLN, TCP11L2, GRAMD1B, CADM1, KDELR3, PTHLH, FTL, LOX, TOP3A, SLC7A7, LARP7, MCFD2

Column: 41467_2018_7987_MOESM5_ESM.xlsx-Gene-Sets-Unnamed_546
Caption: (Weighted), and Metric for ranking genes (t Test). Values represent the False Discovery Rate (-log**2**)  Supplementary Data 2
Genes (12): PTK2, ALYREF, CADM4, LOXL2, TAP2, CTSC, TOP3A, RDM1, KHDRBS3, MCM7, PNRC1, TDRD7

Column: 41467_2018_7987_MOESM5_ESM.xlsx-Gene-Sets-Unnamed_547
Caption: (Weighted), and Metric for ranking genes (t Test). Values represent the False Discovery Rate (-log**2**)  Supplementary Data 2
Genes (11): PTPRG, MCOLN2, CSF2RA, LPAR1, TGFB1I1, ZMYND15, KIAA0040, TEAD2, TENT5B, TBC1D24, ERLIN1

Column: 41467_2018_7987_MOESM5_ESM.xlsx-Gene-Sets-Unnamed_548
Caption: (Weighted), and Metric for ranking genes (t Test). Values represent the False Discovery Rate (-log**2**)  Supplementary Data 2
Genes (13): SLC17A5, GALE, MCTP1, TPR, PCLAF, TBXA2R, CXCL10, RASSF7, LPAR5, TGFB1I1, UCHL5, IL10RB, NECTIN2

Column: 41467_2018_7987_MOESM5_ESM.xlsx-Gene-Sets-Unnamed_549
Caption: (Weighted), and Metric for ranking genes (t Test). Values represent the False Discovery Rate (-log**2**)  Supplementary Data 2
Genes (12): IL1R1, GREB1, LPIN2, MAPK12, ADAM32, HSD17B2, MED18, TCF7L1, TPR, TRAM1L1, NECTIN3, TGFBI

Column: 41467_2018_7987_MOESM5_ESM.xlsx-Gene-Sets-Unnamed_550
Caption: (Weighted), and Metric for ranking genes (t Test). Values represent the False Discovery Rate (-log**2**)  Supplementary Data 2
Genes (12): TPR, MED18, THBD, TGM2, TCOF1, MED24, MAGED4, IL6R, LRCH3, CYP7B1, INSL6, NECTIN4

Column: 41467_2018_7987_MOESM5_ESM.xlsx-Gene-Sets-Unnamed_551
Caption: (Weighted), and Metric for ranking genes (t Test). Values represent the False Discovery Rate (-log**2**)  Supplementary Data 2
Genes (13): FBLN7, PXDNL, TPR, GARRE1, CXCL12, GNPDA1, MEGF6, THBS1, LRCH4, NUP205, TEAD1, ZMAT3, PATJ

Column: 41467_2018_7987_MOESM5_ESM.xlsx-Gene-Sets-Unnamed_552
Caption: (Weighted), and Metric for ranking genes (t Test). Values represent the False Discovery Rate (-log**2**)  Supplementary Data 2
Genes (13): ING1, KCTD9, SUN2, MET, LRP8, THBS1, RPLP2, HSPB8, QPRT, DHRS3, TEAD4, TPR, MTCL1

Column: 41467_2018_7987_MOESM5_ESM.xlsx-Gene-Sets-Unnamed_553
Caption: (Weighted), and Metric for ranking genes (t Test). Values represent the False Discovery Rate (-log**2**)  Supplementary Data 2
Genes (12): SNED1, EFR3B, PPA1, METTL16, SH3GL3, NCAPD3, TFDP1, LRRC14, THBS1, ING3, TPR, RAB11FIP1

Column: 41467_2018_7987_MOESM5_ESM.xlsx-Gene-Sets-Unnamed_554
Caption: (Weighted), and Metric for ranking genes (t Test). Values represent the False Discovery Rate (-log**2**)  Supplementary Data 2
Genes (11): ECM2, TMT1A, RAB15, THBS2, LRRC3B, SAE1, TGFB2, STOML3, INMT, MYORG, GSTCD

Column: 41467_2018_7987_MOESM5_ESM.xlsx-Gene-Sets-Unnamed_555
Caption: (Weighted), and Metric for ranking genes (t Test). Values represent the False Discovery Rate (-log**2**)  Supplementary Data 2
Genes (12): THSD7A, IQGAP1, TGM2, ZMYND19, PLPP4, MAMDC2, PCDHB15, MFSD2A, UNC13C, RAB31, G2E3, LRRC8C

Column: 41467_2018_7987_MOESM5_ESM.xlsx-Gene-Sets-Unnamed_556
Caption: (Weighted), and Metric for ranking genes (t Test). Values represent the False Discovery Rate (-log**2**)  Supplementary Data 2
Genes (12): LRRN1, ITGA1, ERRFI1, THBS1, MTSS2, ZNF367, CSAD, TIMP3, SLC60A1, TNNT2, RAB8B, RIC1

Column: 41467_2018_7987_MOESM5_ESM.xlsx-Gene-Sets-Unnamed_557
Caption: (Weighted), and Metric for ranking genes (t Test). Values represent the False Discovery Rate (-log**2**)  Supplementary Data 2
Genes (13): MLF1, SRPX2, MGAT4A, TLE2, CIP2A, RARRES1, ITGA3, CMC2, ERI1, LTBP1, RIN2, TRPM8, TP53INP1

Column: 41467_2018_7987_MOESM5_ESM.xlsx-Gene-Sets-Unnamed_558
Caption: (Weighted), and Metric for ranking genes (t Test). Values represent the False Discovery Rate (-log**2**)  Supplementary Data 2
Genes (11): RASAL2, SPIN1, GDA, THSD4, ITGA6, IGFBP3, TMED8, ENPP4, TERF1, LTBP2, USF3

Column: 41467_2018_7987_MOESM5_ESM.xlsx-Gene-Sets-Unnamed_559
Caption: (Weighted), and Metric for ranking genes (t Test). Values represent the False Discovery Rate (-log**2**)  Supplementary Data 2
Genes (11): MID1, KIAA1217, RASSF4, TMEM140, DRP2, ITGB1, LY6E, TIMELESS, KIF11, CD63, TFAP4

Column: 41467_2018_7987_MOESM5_ESM.xlsx-Gene-Sets-Unnamed_560
Caption: (Weighted), and Metric for ranking genes (t Test). Values represent the False Discovery Rate (-log**2**)  Supplementary Data 2
Genes (13): MPZL2, TTC3, KIF14, TDRP, RHOQ, SLC2A3, RBM39, IZUMO4, ITGB2, LYN, MITF, TIMM10, TMEM171

Column: 41467_2018_7987_MOESM5_ESM.xlsx-Gene-Sets-Unnamed_561
Caption: (Weighted), and Metric for ranking genes (t Test). Values represent the False Discovery Rate (-log**2**)  Supplementary Data 2
Genes (13): SUOX, SHOX2, KIF15, TMEM53, PLA2G15, RBMS1, CDH23, TK1, ITGB5, MKNK2, NHERF1, RASL12, TTC4

Column: 41467_2018_7987_MOESM5_ESM.xlsx-Gene-Sets-Unnamed_562
Caption: (Weighted), and Metric for ranking genes (t Test). Values represent the False Discovery Rate (-log**2**)  Supplementary Data 2
Genes (13): TMEFF1, RTEL1, SALL4, KIF20A, NEMP1, RAPSN, IVNS1ABP, RCAN1, TMEM86A, MACF1, TTC4, MMD, KMT2C

Column: 41467_2018_7987_MOESM5_ESM.xlsx-Gene-Sets-Unnamed_563
Caption: (Weighted), and Metric for ranking genes (t Test). Values represent the False Discovery Rate (-log**2**)  Supplementary Data 2
Genes (13): TMEFF2, MUC2, KIF23, KMT2E, CDCP1, BMP6, TTC5, JAG1, NUPR1, MAD2L1, TOR3A, RCOR1, TRIM47

Column: 41467_2018_7987_MOESM5_ESM.xlsx-Gene-Sets-Unnamed_564
Caption: (Weighted), and Metric for ranking genes (t Test). Values represent the False Discovery Rate (-log**2**)  Supplementary Data 2
Genes (12): MMP14, TTC5, TOR3A, NOL7, MAGED1, RASL11A, KIF2C, HMGA2, TMEM171, ARHGAP1, STK38L, RDH10

Column: 41467_2018_7987_MOESM5_ESM.xlsx-Gene-Sets-Unnamed_565
Caption: (Weighted), and Metric for ranking genes (t Test). Values represent the False Discovery Rate (-log**2**)  Supplementary Data 2
Genes (13): CLYBL, MALT1, KIF4A, EEF1E1, TEDC1, KAZALD1, TPD52L1, REG1A, RNF24, AJUBA, TTC6, CEMIP2, MMP28

Column: 41467_2018_7987_MOESM5_ESM.xlsx-Gene-Sets-Unnamed_566
Caption: (Weighted), and Metric for ranking genes (t Test). Values represent the False Discovery Rate (-log**2**)  Supplementary Data 2
Genes (13): CYGB, UGCG, MOAP1, KLHDC1, NDC1, SGCD, TPH2, MAN1A1, LIMCH1, DYRK3, PTPN9, JUN, REG1B

Column: 41467_2018_7987_MOESM5_ESM.xlsx-Gene-Sets-Unnamed_567
Caption: (Weighted), and Metric for ranking genes (t Test). Values represent the False Discovery Rate (-log**2**)  Supplementary Data 2
Genes (13): MAN2A1, PROCR, HAUS4, KCNB1, FAS, UGCG, AGO4, KLHL7, PDXP, MOB3A, RFTN1, TRAM1L1, TMEM54

Column: 41467_2018_7987_MOESM5_ESM.xlsx-Gene-Sets-Unnamed_568
Caption: (Weighted), and Metric for ranking genes (t Test). Values represent the False Discovery Rate (-log**2**)  Supplementary Data 2
Genes (13): ZFPM2, MXI1, MORN4, FLVCR1, MAN2A2, ALYREF, KLK2, RCN1, PHGDH, UGCG, KCTD12, RGS2, TLCD4

Column: 41467_2018_7987_MOESM5_ESM.xlsx-Gene-Sets-Unnamed_569
Caption: (Weighted), and Metric for ranking genes (t Test). Values represent the False Discovery Rate (-log**2**)  Supplementary Data 2
Genes (13): TENT5B, KLK3, FMN2, MAP1B, PDLIM4, SMN1, KIF2C, RHBDL2, UGCG, MTARC1, SCRN1, TMEM97, GNG2

Column: 41467_2018_7987_MOESM5_ESM.xlsx-Gene-Sets-Unnamed_570
Caption: (Weighted), and Metric for ranking genes (t Test). Values represent the False Discovery Rate (-log**2**)  Supplementary Data 2
Genes (14): TMPO, MACROD1, FN1, MTARC2, RHOBTB3, TRIM68, UGCG, UCHL5, ZIK1, MAP2K3, MAGI2, KLRC4, KIFC3, NPR2

Column: 41467_2018_7987_MOESM5_ESM.xlsx-Gene-Sets-Unnamed_571
Caption: (Weighted), and Metric for ranking genes (t Test). Values represent the False Discovery Rate (-log**2**)  Supplementary Data 2
Genes (13): SNTA1, NRBP2, MARCKS, TRPS1, TRAM1L1, FNDC3B, MPPE1, RHOV, TNNT2, UGCG, NOCT, TRPA1, KPNA2

Column: 41467_2018_7987_MOESM5_ESM.xlsx-Gene-Sets-Unnamed_572
Caption: (Weighted), and Metric for ranking genes (t Test). Values represent the False Discovery Rate (-log**2**)  Supplementary Data 2
Genes (13): CSF2RB, TRPS1, PRSS23, MAST2, GEMIN6, MRTO4, KRT18, RHPN2, TGM2, FNTB, UTRN, KLF6, TOP2A

Column: 41467_2018_7987_MOESM5_ESM.xlsx-Gene-Sets-Unnamed_573
Caption: (Weighted), and Metric for ranking genes (t Test). Values represent the False Discovery Rate (-log**2**)  Supplementary Data 2
Genes (14): NUP205, TSPAN17, KLF7, KRT34, PLXNB2, CUL9, SERPINB2, MST1R, KCNAB1, UTRN, RIPK1, TOP3B, MATN3, FOSL1

Column: 41467_2018_7987_MOESM5_ESM.xlsx-Gene-Sets-Unnamed_574
Caption: (Weighted), and Metric for ranking genes (t Test). Values represent the False Discovery Rate (-log**2**)  Supplementary Data 2
Genes (14): UTRN, ETFBKMT, FOXD1, MITF, CPA4, RPLP2, RIPK4, MCAM, PWWP3B, KRT4, TNFSF18, TPD52, TSPAN6, KLHL13

Column: 41467_2018_7987_MOESM5_ESM.xlsx-Gene-Sets-Unnamed_575
Caption: (Weighted), and Metric for ranking genes (t Test). Values represent the False Discovery Rate (-log**2**)  Supplementary Data 2
Genes (13): TSPAN6, FOXM1, KRT7, RNF182, VPS13C, TPM1, UBQLN4, UTRN, SLC40A1, MXD4, MCF2, PPA1, DSE

Column: 41467_2018_7987_MOESM5_ESM.xlsx-Gene-Sets-Unnamed_576
Caption: (Weighted), and Metric for ranking genes (t Test). Values represent the False Discovery Rate (-log**2**)  Supplementary Data 2
Genes (13): ROBO1, HGF, TUBA1A, MYEF2, PLA2G7, MUTYH, MCM10, STON1, GSTCD, UTRN, FOXRED1, TPX2, KRT8

Column: 41467_2018_7987_MOESM5_ESM.xlsx-Gene-Sets-Unnamed_577
Caption: (Weighted), and Metric for ranking genes (t Test). Values represent the False Discovery Rate (-log**2**)  Supplementary Data 2
Genes (13): ROPN1, KTN1, MCM2, PDLIM7, UNC13C, TUBB2A, TRAF7, MYH10, RALGDS, KRT80, FRAS1, UTRN, TIPIN

Column: 41467_2018_7987_MOESM5_ESM.xlsx-Gene-Sets-Unnamed_578
Caption: (Weighted), and Metric for ranking genes (t Test). Values represent the False Discovery Rate (-log**2**)  Supplementary Data 2
Genes (14): TUSC1, FRMD6, EHD2, KCNAB2, MYO1B, VPS13C, TRAM2, KRTAP4-8, ZNF367, MCM3, LAIR1, SMPDL3A, ROR1, CCDC134

Column: 41467_2018_7987_MOESM5_ESM.xlsx-Gene-Sets-Unnamed_579
Caption: (Weighted), and Metric for ranking genes (t Test). Values represent the False Discovery Rate (-log**2**)  Supplementary Data 2
Genes (14): LAMC3, EBF4, FRY, CMC2, TWIST2, RADX, ASAP3, VPS13C, MYO1D, MCM5, ERI1, L1CAM, TRIB1, ROS1

Column: 41467_2018_7987_MOESM5_ESM.xlsx-Gene-Sets-Unnamed_580
Caption: (Weighted), and Metric for ranking genes (t Test). Values represent the False Discovery Rate (-log**2**)  Supplementary Data 2
Genes (14): OTUD1, RPGR, LAMA4, EGFL6, MYO5C, LAPTM5, VAMP5, MCM6, RHOQ, TERF1, VPS13C, NUP37, FSCN1, TRIM42

Column: 41467_2018_7987_MOESM5_ESM.xlsx-Gene-Sets-Unnamed_581
Caption: (Weighted), and Metric for ranking genes (t Test). Values represent the False Discovery Rate (-log**2**)  Supplementary Data 2
Genes (14): PAG1, MCM7, VPS13C, ADGRD1, LARP7, NANOS1, VCAN, LARGE1, TRIP13, FSTL1, RPS27L, TFAP4, MYO6, OAF

Column: 41467_2018_7987_MOESM5_ESM.xlsx-Gene-Sets-Unnamed_582
Caption: (Weighted), and Metric for ranking genes (t Test). Values represent the False Discovery Rate (-log**2**)  Supplementary Data 2
Genes (14): BANF1, RRAD, LAT2, VPS13C, WNT5B, DPT, SLC2A3, NAB2, TROAP, LARP4B, MCPH1, VEGFC, FSTL3, TARM1

Column: 41467_2018_7987_MOESM5_ESM.xlsx-Gene-Sets-Unnamed_583
Caption: (Weighted), and Metric for ranking genes (t Test). Values represent the False Discovery Rate (-log**2**)  Supplementary Data 2
Genes (14): NAA15, FTSJ1, LDLRAP1, COL8A1, BHLHE22, FAT4, UBE2S, VIPR2, TTK, MCTP2, LATS2, VPS13C, LASP1, RUNX3

Column: 41467_2018_7987_MOESM5_ESM.xlsx-Gene-Sets-Unnamed_584
Caption: (Weighted), and Metric for ranking genes (t Test). Values represent the False Discovery Rate (-log**2**)  Supplementary Data 2
Genes (14): LETM2, MDFIC, EHBP1, MRM2, NHERF1, CERS6, TMTC1, MYH11, TUBB2A, NCOA3, S100A3, RAD51B, WASL, VOPP1

Column: 41467_2018_7987_MOESM5_ESM.xlsx-Gene-Sets-Unnamed_585
Caption: (Weighted), and Metric for ranking genes (t Test). Values represent the False Discovery Rate (-log**2**)  Supplementary Data 2
Genes (14): WASL, NDE1, LHFPL6, FUBP1, NOX1, AFAP1L2, MED16, S100A4, LATS2, TUBB3, RTEL1, VWA5A, ALG10, SPHK1

Column: 41467_2018_7987_MOESM5_ESM.xlsx-Gene-Sets-Unnamed_586
Caption: (Weighted), and Metric for ranking genes (t Test). Values represent the False Discovery Rate (-log**2**)  Supplementary Data 2
Genes (14): INIP, SNX30, MED22, PAG1, WASL, BMP6, RARRES1, GALNT17, FUCA2, LDB1, LIFR, S100A7, NEDD4L, TUBB6

Column: 41467_2018_7987_MOESM5_ESM.xlsx-Gene-Sets-Unnamed_587
Caption: (Weighted), and Metric for ranking genes (t Test). Values represent the False Discovery Rate (-log**2**)  Supplementary Data 2
Genes (14): WDFY1, TUBG1, LIG1, MED8, CLCA1, NEK6, NOL7, WASL, S100A7A, CASP1, SLC39A6, TSEN34, SRSF10, PRR5L

Column: 41467_2018_7987_MOESM5_ESM.xlsx-Gene-Sets-Unnamed_588
Caption: (Weighted), and Metric for ranking genes (t Test). Values represent the False Discovery Rate (-log**2**)  Supplementary Data 2
Genes (14): JADE2, LLGL2, EEF1E1, TSPAN4, MROH1, P3H2, FUT1, WFDC3, S100A8, WASL, TUFT1, LIMA1, MEGF6, NET1

Column: 41467_2018_7987_MOESM5_ESM.xlsx-Gene-Sets-Unnamed_589
Caption: (Weighted), and Metric for ranking genes (t Test). Values represent the False Discovery Rate (-log**2**)  Supplementary Data 2
Genes (14): C18orf21, WASL, S100A9, GNAI1, PTPN9, TYMS, WIPF1, STAT2, NF2, LEPROT, LIMCH1, MELK, FYN, FKBP10

Column: 41467_2018_7987_MOESM5_ESM.xlsx-Gene-Sets-Unnamed_590
Caption: (Weighted), and Metric for ranking genes (t Test). Values represent the False Discovery Rate (-log**2**)  Supplementary Data 2
Genes (13): TMEM236, MET, IGFBP3, LGALS1, LMNA, HAUS4, NFIB, BHLHE40, S100P, WIPF1, FZD1, APOBEC1, UBE2J1

Column: 41467_2018_7987_MOESM5_ESM.xlsx-Gene-Sets-Unnamed_591
Caption: (Weighted), and Metric for ranking genes (t Test). Values represent the False Discovery Rate (-log**2**)  Supplementary Data 2
Genes (13): CCN5, FZD5, S1PR3, PHGDH, TMEM119, LMNB1, FRMD6, CPA6, UBE2T, LGALS3, WDR90, METTL15, NFS1

Column: 41467_2018_7987_MOESM5_ESM.xlsx-Gene-Sets-Unnamed_592
Caption: (Weighted), and Metric for ranking genes (t Test). Values represent the False Discovery Rate (-log**2**)  Supplementary Data 2
Genes (13): PAK1IP1, NGEF, SMN1, LGMN, PDK2, SAA2, LMNB2, NTMT1, FZD7, WNT4, UGCG, WNT10B, TBX2

Column: 41467_2018_7987_MOESM5_ESM.xlsx-Gene-Sets-Unnamed_593
Caption: (Weighted), and Metric for ranking genes (t Test). Values represent the False Discovery Rate (-log**2**)  Supplementary Data 2
Genes (12): RAB3IL1, MFAP5, LHFPL6, FKBP4, NLGN4X, ZIK1, SLC27A1, SAA4, GABPB2, XAF1, PDZRN3, UGGT2

Column: 41467_2018_7987_MOESM5_ESM.xlsx-Gene-Sets-Unnamed_594
Caption: (Weighted), and Metric for ranking genes (t Test). Values represent the False Discovery Rate (-log**2**)  Supplementary Data 2
Genes (12): MGAT4A, LINGO2, GALNT10, KLHL30, NOCT, SAT1, NLN, LIMS1, UGT8, XDH, DHX58, CCDC102B

Column: 41467_2018_7987_MOESM5_ESM.xlsx-Gene-Sets-Unnamed_595
Caption: (Weighted), and Metric for ranking genes (t Test). Values represent the False Discovery Rate (-log**2**)  Supplementary Data 2
Genes (12): COL8A1, LIPH, APCDD1, MGLL, XDH, NMNAT1, SBSN, UHRF1, TCEAL4, WIPI1, YRDC, GALNT14

Column: 41467_2018_7987_MOESM5_ESM.xlsx-Gene-Sets-Unnamed_596
Caption: (Weighted), and Metric for ranking genes (t Test). Values represent the False Discovery Rate (-log**2**)  Supplementary Data 2
Genes (11): NPC2, SCD5, GEMIN6, USP1, SEMA3D, ZNF195, DLC1, MICB, GALNT3, MAPRE3, MYL6

Column: 41467_2018_7987_MOESM5_ESM.xlsx-Gene-Sets-Unnamed_597
Caption: (Weighted), and Metric for ranking genes (t Test). Values represent the False Discovery Rate (-log**2**)  Supplementary Data 2
Genes (11): MID1, ANKH, EHD3, USP13, SCG2, SERPINB2, NPDC1, LMCD1, SERPINE1, GALNT4, PLD3

Column: 41467_2018_7987_MOESM5_ESM.xlsx-Gene-Sets-Unnamed_598
Caption: (Weighted), and Metric for ranking genes (t Test). Values represent the False Discovery Rate (-log**2**)  Supplementary Data 2
Genes (11): MT1A, SCGB1A1, LMNA, USP28, GANC, MSC, MIER3, KLF16, NPM3, BEAN1, CPA4

Column: 41467_2018_7987_MOESM5_ESM.xlsx-Gene-Sets-Unnamed_599
Caption: (Weighted), and Metric for ranking genes (t Test). Values represent the False Discovery Rate (-log**2**)  Supplementary Data 2
Genes (11): SGIP1, SMC4, USP37, SCGB3A2, MITF, UBQLN4, NQO1, LMO7, SERINC5, BHLHE41, ZNF197

Column: 41467_2018_7987_MOESM5_ESM.xlsx-Gene-Sets-Unnamed_600
Caption: (Weighted), and Metric for ranking genes (t Test). Values represent the False Discovery Rate (-log**2**)  Supplementary Data 2
Genes (10): SCIN, NRIP1, GART, MUTYH, TGFBR1, MACROH2A2, MKI67, USP39, CTNNA2, ZNF197

Column: 41467_2018_7987_MOESM5_ESM.xlsx-Gene-Sets-Unnamed_601
Caption: (Weighted), and Metric for ranking genes (t Test). Values represent the False Discovery Rate (-log**2**)  Supplementary Data 2
Genes (11): SCNN1G, GAS2L3, TIPIN, TSPAN33, UGDH, PRPS1, CENPU, WDHD1, ZMYM2, NRP2, CNR1

Column: 41467_2018_7987_MOESM5_ESM.xlsx-Gene-Sets-Unnamed_602
Caption: (Weighted), and Metric for ranking genes (t Test). Values represent the False Discovery Rate (-log**2**)  Supplementary Data 2
Genes (9): CCDC134, NT5E, MMEL1, PEG3, SPSB1, CPXM1, WDR18, MDC1, SDC2

Column: 41467_2018_7987_MOESM5_ESM.xlsx-Gene-Sets-Unnamed_603
Caption: (Weighted), and Metric for ranking genes (t Test). Values represent the False Discovery Rate (-log**2**)  Supplementary Data 2
Genes (10): MND1, MSH6, GAS6, ERI1, EDN1, ADCY9, HSD17B11, SEC14L1, WDR4, NTF4

Column: 41467_2018_7987_MOESM5_ESM.xlsx-Gene-Sets-Unnamed_604
Caption: (Weighted), and Metric for ranking genes (t Test). Values represent the False Discovery Rate (-log**2**)  Supplementary Data 2
Genes (10): MNS1, POC1A, NUP37, GAR1, GATA3, FLVCR2, LMOD1, SELENBP1, BMP3, NUAK1

Column: 41467_2018_7987_MOESM5_ESM.xlsx-Gene-Sets-Unnamed_605
Caption: (Weighted), and Metric for ranking genes (t Test). Values represent the False Discovery Rate (-log**2**)  Supplementary Data 2
Genes (10): WDR62, SLC25A10, MOB3B, SNX32, SYT11, TWSG1, GBP3, NANOS1, NUCKS1, SELENOM

Column: 41467_2018_7987_MOESM5_ESM.xlsx-Gene-Sets-Unnamed_606
Caption: (Weighted), and Metric for ranking genes (t Test). Values represent the False Discovery Rate (-log**2**)  Supplementary Data 2
Genes (10): NPPB, MOSPD2, NUDT14, HAS2, DAW1, SEMA5B, BANF1, GCAT, E2F1, TLE2

Column: 41467_2018_7987_MOESM5_ESM.xlsx-Gene-Sets-Unnamed_607
Caption: (Weighted), and Metric for ranking genes (t Test). Values represent the False Discovery Rate (-log**2**)  Supplementary Data 2
Genes (11): MPEG1, NUP210, ADGRG6, SLIT2, CBLB, VWA5A, UBE2S, GCLM, WEE1, EZH2, SEMA6D

Column: 41467_2018_7987_MOESM5_ESM.xlsx-Gene-Sets-Unnamed_608
Caption: (Weighted), and Metric for ranking genes (t Test). Values represent the False Discovery Rate (-log**2**)  Supplementary Data 2
Genes (10): PALS1, RTL8C, LPL, RAD51B, NSD2, ADGRG1, NUP43, GCNT1, CTSF, SELENOP
